Source: Rummagene, which extracts columns of genes from supplementary tables. Genes are given as human symbols even where the study used another organism, and not in the table's order.

Genes (8): P2RY1 GRM5 P2RY6 GPR55 P2RY12 CNR1 P2RY13 CNR2
Column: fnagi-13-768156.nxml--Unnamed_1

Paper: PMC8635063
